Paper: PMC4738073
Gene lists read by software from the paper's tables and supplementary files (Rummagene). Names were converted to human gene symbols, whatever the organism studied; row order is not kept.

Column: v1.xml--Targets
Genes (6): BRAF, BTK, EGFR, ERBB2, MAP2K7, VEGFA
